Paper: PMC9015863
Source: Rummagene, which extracts columns of genes from supplementary tables. Genes are given as human symbols even where the study used another organism, and not in the table's order.

Column: BMRI2022-9463717.nxml--Symbol
Caption: 0.652, P < 0.001. In addition, no collinearity issues were detected among other factors (**Table 4**)  The effects of correlated genes on diabetes-related sepsis based on multiple linear regression analysisβ bUBE2D1IDH1DLDATP5C1COX6CCOX7C
Genes (6): ATP5F1C, COX7C, COX6C, DLD, IDH1, UBE2D1
